Source: Rummagene, which extracts columns of genes from supplementary tables. Genes are given as human symbols even where the study used another organism, and not in the table's order.

Genes (111): AAAS, ABI2, ACTA1, ACTA2, ACTB, ACTBL2, ACTC1, ACTG1, ACTG2, ACTN4, ANP32E, ARMC6, ATP7A, ATP7B, ATXN10, BOP1, BRK1, CAPZB, CD2AP, CDK5RAP1, CDKN2A, CHCHD3, CHD4, CISD1, CNOT1, CNOT12, CYFIP1, DBN1, DHX9, DLAT, DLD, DNA2, DSTN, ELP3, EPAS1, ETFDH, FANCI, FDX1, FLNA, FLNB, GCN1, GLRX5, GLS, GTF2I, GYS1, HNRNPA3, HNRNPH1, HNRNPM, HNRNPU, HSPA1A, HSPA1B, INF2, IPO4, IPO7, IQGAP1, ISCA2, LIAS, LIPT1, LRPPRC, MRPS17, MTF1, MYH10, MYH9, MYL6, NCKAP1, NDUFA10, NDUFA11, NDUFC1, NDUFS1, NDUFS2, NLN, NSUN2, NTHL1, NUBPL, OXSM, PCBP2, PDHA1, PDHB, PDLIM1, PML, POLD1, POLE, PPAT, PPM1F, PRC1, PRDX1, RAC1, RNH1, RPA1, RPN1, RRP1, RTEL1, RUFY1, SAFB2, SAMM50, SART3, SLC2A1, SLC2A3, SLC31A1, SLC3A2, SLC7A11, SMPD4, SPART, SQSTM1, STRAP, TARDBP, TLN1, TRIP6, UBASH3B, WASF2, ZHX2
Column: 41598_2025_93872_MOESM2_ESM.xlsx-Sheet1-Supplementary_Table_1_Ferroptosis-related_genes_and_Mitochondrial_related_genes

Genes (1133): AADAT, AARS2, AASS, ABAT, ABCA9, ABCB10, ABCB6, ABCB7, ABCB8, ABCD1, ABCD2, ABCD3, ABHD10, ABHD11, ACAA1, ACAA2, ACACA, ACACB, ACAD10, ACAD11, ACAD8, ACAD9, ACADL, ACADM, ACADS, ACADSB, ACADVL, ACAT1, ACCS, ACLY, ACO2, ACOD1, ACOT11, ACOT13, ACOT2, ACOT7, ACOT9, ACP6, ACSF2, ACSF3, ACSL1, ACSL6, ACSM1, ACSM2A, ACSM2B, ACSM3, ACSM4, ACSM5, ACSS1, ACSS3, ADCK1, ADCK2, ADCK5, ADCY10, ADHFE1, AFG1L, AFG3L2, AGK, AGMAT, AGPAT4, AGPAT5, AGXT, AGXT2, AHCYL1, AIFM1, AIFM2, AIFM3, AK2, AK3, AK4, AKAP1, AKAP10, AKR1B10, AKR7A2, ALAS1, ALAS2, ALDH18A1, ALDH1B1, ALDH1L1, ALDH1L2, ALDH2, ALDH3A2, ALDH4A1, ALDH5A1, ALDH6A1, ALDH7A1, ALDH9A1, ALKBH1, ALKBH7, AMACR, AMT, ANGEL2, ANTKMT, APEX1, APOO, APOOL, ARF5, ARG2, ARL2, ARMC10, ARMCX1, ARMCX2, ARMCX3, ARMCX6, ASPNAT, ATAD1, ATAD3A, ATAD3B, ATP23, ATP5F1A, ATP5F1B, ATP5F1C, ATP5F1D, ATP5F1E, ATP5IF1, ATP5MC1, ATP5MC2, ATP5MC3, ATP5ME, ATP5MF, ATP5MF-PTCD1, ATP5MG, ATP5MJ, ATP5MK, ATP5PB, ATP5PD, ATP5PF, ATP5PO, ATPAF1, ATPAF2, ATPSCKMT, AUH, AURKAIP1, BAD, BAK1, BAX, BBC3, BCAT2, BCKDHA, BCKDHB, BCKDK, BCL2, BCL2A1, BCL2L1, BCL2L10, BCL2L11, BCL2L13, BCL2L2, BCO2, BCS1L, BDH1, BID, BIK, BLOC1S1, BNIP3, BNIP3L, BOK, BOLA1, BOLA3, BPHL, C15orf61, C1QBP, C2orf69, C5orf63, C6orf136, C8orf82, CA5A, CA5B, CARS2, CASP3, CASP8, CASP9, CAT, CBR3, CBR4, CCDC127, CCDC51, CCDC90B, CDK5RAP1, CEP89, CHCHD1, CHCHD10, CHCHD2, CHCHD3, CHCHD4, CHCHD5, CHCHD6, CHCHD7, CHDH, CHPT1, CISD1, CISD3, CKMT1A, CKMT1B, CKMT2, CLPB, CLPP, CLPX, CLYBL, CMC1, CMC2, CMC4, CMPK2, COA1, COA3, COA4, COA5, COA6, COA7, COA8, COASY, COMT, COMTD1, COQ10A, COQ10B, COQ2, COQ3, COQ4, COQ5, COQ6, COQ7, COQ8A, COQ8B, COQ9, COX10, COX11, COX14, COX15, COX16, COX17, COX18, COX19, COX20, COX4I1, COX4I2, COX5A, COX5B, COX6A1, COX6A2, COX6B1, COX6B2, COX6C, COX7A1, COX7A2, COX7A2L, COX7B, COX7B2, COX7C, COX8A, COX8C, COXFA4, COXFA4L3, CPOX, CPS1, CPT1A, CPT1B, CPT1C, CPT2, CRAT, CRLS1, CROT, CRY1, CRYZ, CS, CSKMT, CYB5B, CYB5R3, CYC1, CYCS, CYP11A1, CYP11B1, CYP11B2, CYP24A1, CYP27A1, CYP27B1, D2HGDH, DAP3, DARS2, DBI, DBT, DCAKD, DCXR, DDX28, DECR1, DELE1, DGLUCY, DGUOK, DHODH, DHRS1, DHRS2, DHRS4, DHRS7B, DHTKD1, DHX30, DIABLO, DLAT, DLD, DLST, DMAC1, DMAC2, DMAC2L, DMGDH, DMPK, DNA2, DNAJA3, DNAJC11, DNAJC15, DNAJC19, DNAJC28, DNAJC30, DNAJC4, DNLZ, DNM1L, DTYMK, DUS2, DUT, EARS2, ECH1, ECHDC1, ECHDC2, ECHDC3, ECHS1, ECI1, ECI2, ECSIT, EFHD1, EHHADH, ELAC2, ENDOG, EPHX2, ERAL1, ETFA, ETFB, ETFBKMT, ETFDH, ETFRF1, ETHE1, EXD2, EXOG, FABP1, FAHD1, FAHD2A, FAM162A, FAM185A, FARS2, FASN, FASTK, FASTKD1, FASTKD2, FASTKD3, FASTKD4, FASTKD5, FBXL4, FDPS, FDX1, FDX2, FDXR, FECH, FH, FHIT, FIS1, FKBP10, FKBP8, FLAD1, FMC1, FOXRED1, FPGS, FTH1, FTMT, FUNDC1, FUNDC2, FXN, GADD45GIP1, GARS1, GATB, GATC, GATD3, GATM, GCAT, GCDH, GCSH, GDAP1, GFER, GFM1, GFM2, GHITM, GLDC, GLOD4, GLRX2, GLRX5, GLS, GLS2, GLUD1, GLUD2, GLYAT, GLYCTK, GOLPH3, GOT2, GPAM, GPAT2, GPD2, GPT2, GPX1, GPX4, GRHPR, GRPEL1, GRPEL2, GRSF1, GSR, GSTK1, GSTZ1, GTPBP10, GTPBP3, GTPBP6, GUF1, GUK1, HADH, HADHA, HADHB, HAGH, HAO2, HARS2, HCCS, HDHD3, HDHD5, HEBP1, HEMK1, HIBADH, HIBCH, HIGD1A, HIGD2A, HINT1, HINT2, HINT3, HMGCL, HMGCS2, HOGA1, HPDL, HSCB, HSD17B10, HSD17B4, HSD17B8, HSDL1, HSDL2, HSPA9, HSPD1, HSPE1, HTATIP2, HTD2, HTRA2, IARS2, IBA57, IDE, IDH2, IDH3A, IDH3B, IDH3G, IDI1, IFI27, IMMP1L, IMMP2L, IMMT, ISCA1, ISCA2, ISCU, ISOC2, IVD, KARS1, KGD4, KMO, KYAT3, L2HGDH, LACTB, LACTB2, LAP3, LARS2, LDHAL6B, LDHB, LDHD, LETM1, LETM2, LETMD1, LIAS, LIG3, LIPT1, LIPT2, LONP1, LRPPRC, LYPLA1, LYPLAL1, LYRM1, LYRM2, LYRM4, LYRM7, LYRM9, MACROD1, MAIP1, MALSU1, MAOA, MAOB, MARCHF5, MARS2, MAVS, MCAT, MCCC1, MCCC2, MCCD1, MCEE, MCL1, MCRIP2, MCU, MCUB, MCUR1, MDH2, ME2, ME3, MECR, METAP1D, METTL15, METTL17, METTL4, METTL5, METTL8, MFF, MFN1, MFN2, MGARP, MGME1, MGST1, MGST3, MICOS10, MICOS13, MICU1, MICU2, MICU3, MIEF1, MIEF2, MIGA1, MIGA2, MIMS1, MIMS2, MIPEP, MISO1, MIX23, MLYCD, MMAA, MMAB, MMADHC, MMUT, MOCS1, MPC1, MPC1L, MPC2, MPST, MPV17, MPV17L, MPV17L2, MRM1, MRM2, MRM3, MRPL1, MRPL10, MRPL11, MRPL12, MRPL13, MRPL14, MRPL15, MRPL16, MRPL17, MRPL18, MRPL19, MRPL2, MRPL20, MRPL21, MRPL22, MRPL23, MRPL24, MRPL27, MRPL28, MRPL3, MRPL30, MRPL32, MRPL33, MRPL34, MRPL35, MRPL36, MRPL37, MRPL38, MRPL39, MRPL4, MRPL40, MRPL41, MRPL42, MRPL43, MRPL44, MRPL45, MRPL46, MRPL47, MRPL48, MRPL49, MRPL50, MRPL51, MRPL52, MRPL53, MRPL54, MRPL55, MRPL57, MRPL58, MRPL9, MRPS10, MRPS11, MRPS12, MRPS14, MRPS15, MRPS16, MRPS17, MRPS18A, MRPS18B, MRPS18C, MRPS2, MRPS21, MRPS22, MRPS23, MRPS24, MRPS25, MRPS26, MRPS27, MRPS28, MRPS30, MRPS31, MRPS33, MRPS34, MRPS35, MRPS5, MRPS6, MRPS7, MRPS9, MRRF, MRS2, MSRA, MSRB2, MSRB3, MT-ATP6, MT-ATP8, MT-CO1, MT-CO2, MT-CO3, MT-CYB, MT-ND1, MT-ND2, MT-ND3, MT-ND4, MT-ND4L, MT-ND5, MT-ND6, MTARC1, MTARC2, MTCH1, MTCH2, MTERF1, MTERF2, MTERF3, MTERF4, MTFMT, MTFP1, MTFR1, MTFR1L, MTFR2, MTG1, MTG2, MTHFD1L, MTHFD2, MTHFD2L, MTHFS, MTIF2, MTIF3, MTO1, MTPAP, MTRES1, MTRF1, MTRF1L, MTRFR, MTX1, MTX2, MTX3, MUL1, MUTYH, MYG1, MYO19, NADK2, NAGS, NARS2, NAXD, NAXE, NBR1, NDUFA1, NDUFA10, NDUFA11, NDUFA12, NDUFA13, NDUFA2, NDUFA3, NDUFA5, NDUFA6, NDUFA7, NDUFA8, NDUFA9, NDUFAB1, NDUFAF1, NDUFAF2, NDUFAF3, NDUFAF4, NDUFAF5, NDUFAF6, NDUFAF7, NDUFAF8, NDUFB1, NDUFB10, NDUFB11, NDUFB2, NDUFB3, NDUFB4, NDUFB5, NDUFB6, NDUFB7, NDUFB8, NDUFB9, NDUFC1, NDUFC2, NDUFS1, NDUFS2, NDUFS3, NDUFS4, NDUFS5, NDUFS6, NDUFS7, NDUFS8, NDUFV1, NDUFV2, NDUFV3, NEU4, NFS1, NFU1, NGRN, NIF3L1, NIPSNAP1, NIPSNAP2, NIPSNAP3A, NIPSNAP3B, NIT1, NIT2, NLN, NLRX1, NME3, NME4, NME6, NMNAT3, NNT, NOA1, NOCT, NRDC, NSUN2, NSUN3, NSUN4, NT5DC2, NT5DC3, NT5M, NTHL1, NUBPL, NUDT13, NUDT19, NUDT2, NUDT5, NUDT6, NUDT8, NUDT9, OAT, OCIAD1, OCIAD2, OGDH, OGDHL, OGG1, OMA1, OPA1, OPA3, OSBPL1A, OSGEPL1, OTC, OXA1L, OXCT1, OXCT2, OXLD1, OXNAD1, OXR1, OXSM, PABPC5, PAICS, PAM16, PANK2, PARK7, PARL, PARS2, PC, PCBD2, PCCA, PCCB, PCK2, PDE12, PDE2A, PDF, PDHA1, PDHA2, PDHB, PDHX, PDK1, PDK2, PDK3, PDK4, PDP1, PDP2, PDPR, PDSS1, PDSS2, PET100, PET117, PEX11B, PGAM5, PGS1, PHB1, PHB2, PHYH, PICK1, PIF1, PIGBOS1, PINK1, PISD, PITRM1, PLD6, PLGRKT, PLPBP, PLSCR3, PMAIP1, PMPCA, PMPCB, PNKD, PNPLA8, PNPO, PNPT1, POLB, POLDIP2, POLG, POLG2, POLQ, POLRMT, PPA2, PPIF, PPM1K, PPOX, PPTC7, PRDX2, PRDX3, PRDX4, PRDX5, PRDX6, PRELID1, PRELID2, PRELID3A, PRELID3B, PREPL, PRIMPOL, PRKACA, PRKN, PRODH, PRODH2, PRORP, PRSS35, PRXL2A, PTCD1, PTCD2, PTCD3, PTGES2, PTGR3, PTPMT1, PTRH1, PTRH2, PUS1, PUSL1, PXMP2, PXMP4, PYCR1, PYCR2, PYURF, QDPR, QRSL1, QTRT1, RAB24, RAB5IF, RARS2, RBFA, RCC1L, RDH13, RDH14, RECQL4, REXO2, RFK, RHOT1, RHOT2, RIDA, RMDN1, RMDN3, RMND1, RNASEH1, ROMO1, RPIA, RPUSD3, RPUSD4, RSAD1, RTL10, RTN4IP1, SAMM50, SARDH, SARS2, SCO1, SCO2, SCP2, SDHA, SDHAF1, SDHAF2, SDHAF3, SDHAF4, SDHB, SDHC, SDHD, SDR39U1, SDSL, SELENOO, SEPTIN4, SERAC1, SERHL2, SETD9, SFXN1, SFXN2, SFXN3, SFXN4, SFXN5, SHMT2, SIRT3, SIRT4, SIRT5, SLC25A1, SLC25A10, SLC25A11, SLC25A12, SLC25A13, SLC25A14, SLC25A15, SLC25A16, SLC25A18, SLC25A19, SLC25A20, SLC25A21, SLC25A22, SLC25A23, SLC25A24, SLC25A25, SLC25A26, SLC25A27, SLC25A28, SLC25A29, SLC25A3, SLC25A30, SLC25A31, SLC25A32, SLC25A33, SLC25A34, SLC25A35, SLC25A36, SLC25A37, SLC25A38, SLC25A39, SLC25A4, SLC25A40, SLC25A41, SLC25A42, SLC25A43, SLC25A44, SLC25A45, SLC25A46, SLC25A47, SLC25A48, SLC25A5, SLC25A51, SLC25A52, SLC25A53, SLC25A6, SLC30A9, SLC8B1, SLIRP, SMDT1, SMIM20, SMIM8, SNAP29, SND1, SOD1, SOD2, SPATA19, SPATA20, SPG7, SPHK2, SPHKAP, SPIRE1, SPR, SPRYD4, SPTLC2, SQOR, SSBP1, STAR, STARD7, STOM, STOML2, STX17, STYXL1, SUCLA2, SUCLG1, SUCLG2, SUGCT, SUOX, SUPV3L1, SURF1, SYNJ2BP, TACO1, TAMM41, TARS2, TCAIM, TDRKH, TEFM, TFAM, TFB1M, TFB2M, THEM4, THEM5, THG1L, THNSL1, TIMCC, TIMM10, TIMM10B, TIMM13, TIMM17A, TIMM17B, TIMM21, TIMM22, TIMM23, TIMM29, TIMM44, TIMM50, TIMM8A, TIMM8B, TIMM9, TIMMDC1, TK2, TMEM11, TMEM126A, TMEM126B, TMEM143, TMEM14C, TMEM177, TMEM186, TMEM205, TMEM65, TMEM70, TMLHE, TOMM20, TOMM20L, TOMM22, TOMM34, TOMM40, TOMM40L, TOMM5, TOMM6, TOMM7, TOMM70, TOP1MT, TOP3A, TRAP1, TRIAP1, TRIT1, TRMT1, TRMT10C, TRMT2B, TRMT5, TRMT61B, TRMU, TRNT1, TRUB2, TSFM, TSPO, TST, TSTD1, TTC19, TUFM, TWNK, TXN2, TXNRD1, TXNRD2, UCP1, UCP2, UCP3, UNG, UQCC1, UQCC2, UQCC3, UQCC4, UQCR10, UQCR11, UQCRB, UQCRC1, UQCRC2, UQCRFS1, UQCRH, UQCRQ, USP30, VARS2, VDAC1, VDAC2, VDAC3, VPS13D, VWA8, WARS2, XPNPEP3, YARS2, YBEY, YME1L1, YRDC
Column: 41598_2025_93872_MOESM2_ESM.xlsx-Sheet1-Unnamed_1

Genes (8): ACTB, ACTG1, CAPZB, FLNA, MYL6, NDUFA1, NDUFB3, PRDX1
Column: 41598_2025_93872_MOESM3_ESM.xlsx-Sheet1-Supplementary_Table_2_The_primer_sequences_of_potential_diagnostic_genes_in_q-PCR

Genes (1064): AAK1, ABHD17A, ACAP1, ACP5, ACRBP, ACTB, ACTG1, ACTN1, ACTN4, ACTR2, ADA2, ADAM17, ADAM28, ADAM8, ADD3, ADGRG1, ADI1, ADISSP, ADK, AGTRAP, AHNAK, AIF1, AKAP19, AKIRIN2, AKNA, ALDH2, ALDOA, ALOX5AP, AMD1, ANAPC5, ANKRD12, ANKRD28, ANXA1, ANXA2, ANXA5, ANXA6, AP1S2, AP2S1, APLP2, APMAP, APOBEC3A, APOBEC3C, APOBEC3G, APP, ARF3, ARF6, ARHGAP15, ARHGAP24, ARHGAP9, ARHGEF1, ARID5B, ARL4A, ARL6IP5, ARPC1B, ARPC3, ARPC5, ARPC5L, ARRB2, ASAH1, ASGR1, ATF3, ATG3, ATOX1, ATP1B3, ATP2B1, ATP5F1E, ATP5MC2, ATP5ME, ATP5MF, ATP5MJ, ATP6AP2, ATP6V0B, ATP6V0D1, ATP6V0E1, ATP6V1B2, ATP6V1F, BANK1, BBLN, BCL11A, BCL11B, BCL2A1, BEX3, BHLHE40, BID, BIN1, BLK, BLNK, BLOC1S1, BLVRA, BLVRB, BNIP3L, BRI3, BSG, BST2, BTG1, BTK, BZW1, C12orf57, C19orf33, C19orf38, C1orf162, C1orf21, C1orf56, C5AR1, C9orf72, CA2, CALHM6, CALM1, CALM2, CALM3, CALR, CAMK4, CAPG, CAPN1, CAPNS1, CAPZA2, CAPZB, CARD16, CARD19, CASP1, CAVIN2, CCL3, CCL4, CCL5, CCNL1, CCPG1, CCR7, CD14, CD151, CD160, CD164, CD19, CD2, CD22, CD27, CD300E, CD302, CD33, CD36, CD37, CD3D, CD3E, CD3G, CD4, CD40, CD44, CD47, CD52, CD53, CD55, CD6, CD63, CD68, CD69, CD7, CD74, CD79A, CD79B, CD82, CD83, CD86, CD8A, CD8B, CD9, CD99, CDA, CDC25B, CDC42, CDC42EP3, CDC42SE1, CDC42SE2, CDCA7L, CDK2AP2, CDKN1A, CDKN2D, CEBPB, CEBPD, CFD, CFL1, CFLAR, CFP, CHMP1B, CHMP4B, CHP1, CHST12, CHST2, CIAO2A, CIMAP1B, CISD3, CITED2, CKLF, CLDN5, CLEC12A, CLEC1B, CLEC2D, CLEC4A, CLEC4E, CLEC7A, CLIC1, CLIC3, CLTA, CLU, CMC1, CMIP, CMPK1, CMTM5, CMTM6, CNIH4, CNN2, CNPY3, COMT, CORO1C, COTL1, COX5B, COX6B1, COX7B, COX8A, CPNE5, CPPED1, CPVL, CREG1, CRIP1, CRTAP, CSF1R, CSF3R, CST3, CSTA, CSTB, CTNNB1, CTSB, CTSC, CTSD, CTSH, CTSS, CTSW, CTSZ, CTTN, CXCL8, CXCR4, CXXC5, CYB561A3, CYB5R3, CYBA, CYBB, CYRIB, DAB2, DAP, DAPP1, DAZAP2, DDAH2, DDIT4, DDX24, DDX5, DDX6, DENND10, DENND2D, DGKZ, DHRS7, DMTN, DNAJB1, DOCK2, DOK2, DPYSL2, DSTN, DUSP1, DUSP2, DUSP21, DUSP6, DYNLL1, EAF2, EEF1A1, EEF1B2, EEF2, EFHD2, EIF2AK1, EIF3E, EIF3G, EIF4A2, EIF4B, EIF4E, EIF4EBP1, EIF4G2, ELOB, EMC3, EMP3, ENKUR, ENY2, EPSTI1, ESAM, ETFA, ETS1, EVI2A, EVI2B, EVL, EZR, F13A1, FAM110A, FAM120A, FAM3C, FBXL5, FCAR, FCER1G, FCER2, FCGR2A, FCGR3A, FCGRT, FCMR, FCN1, FCRL6, FCRLA, FERMT3, FGFBP2, FGL2, FGR, FHL1, FKBP11, FKBP1A, FKBP8, FLT3LG, FOS, FOSB, FOSL2, FOXP1, FPR1, FTH1, FTL, G0S2, G6PD, GABARAP, GABARAPL1, GABARAPL2, GADD45A, GAPDH, GAS2L1, GCA, GCC2, GIMAP5, GIMAP7, GLIPR1, GLIPR2, GLRX, GLUL, GMFG, GMPR, GNAI2, GNAQ, GNAS, GNB1, GNG11, GNG2, GNG5, GNG7, GNLY, GNPTAB, GNS, GP9, GPBAR1, GPCPD1, GPR183, GPR65, GPX1, GPX4, GRAP2, GRINA, GRK2, GRN, GSN, GSTO1, GSTP1, GUCY1B1, GYPC, GZMA, GZMB, GZMH, GZMM, H1-2, H2AC18, H2AC6, H2BC11, H2BC21, H3-3A, H3-3B, H4C3, HACD4, HBA1, HBA2, HBB, HCK, HCST, HDDC2, HDGF, HEXB, HIF1A, HINT1, HLA-B, HLA-DMA, HLA-DMB, HLA-DOB, HLA-DPA1, HLA-DPB1, HLA-DQA1, HLA-DQB1, HLA-DRA, HLA-DRB1, HLA-DRB5, HMG20B, HMGB1, HMGN1, HMOX1, HNMT, HNRNPA1, HOPX, HSBP1, HSD17B11, HSH2D, HSP90AB1, HSPA5, HSPA8, HVCN1, ICAM2, ID1, ID2, IDI1, IER2, IER3, IER5, IFI30, IFI35, IFI44, IFI6, IFITM1, IFITM3, IFNGR1, IFNGR2, IFT57, IGFBP7, IGLL5, IGSF6, IL1B, IL2RB, IL2RG, IL32, IL4R, IL7R, ILK, IQGAP1, IRAK3, IRF1, IRF7, IRF8, IRS2, ISCA1, ISG15, ISG20, ITGA2B, ITGAL, ITGAM, ITGB2, ITGB7, ITM2A, ITM2C, JAK1, JAML, JCHAIN, JMJD1C, JUN, JUNB, JUND, KCNA5, KCTD12, KIF2A, KLF10, KLF4, KLF6, KLRB1, KLRC1, KLRD1, KLRF1, LACTB, LAIR1, LAIR2, LAMP2, LAMTOR2, LAMTOR4, LAMTOR5, LAP3, LAPTM4A, LAT, LAT2, LBH, LCK, LCN2, LCP1, LDHB, LDLRAP1, LEF1, LEPROTL1, LGALS1, LGALS2, LGALS3, LGALS9, LILRA2, LILRA5, LILRB2, LIMS1, LPCAT1, LRRC25, LRRFIP1, LSM6, LSP1, LST1, LTA4H, LTB, LY6E, LY86, LY96, LYAR, LYL1, LYN, LYPLAL1, LYST, LYZ, MACROH2A1, MAFB, MAFF, MAL, MAP3K1, MAP3K2, MAP3K7CL, MAP3K8, MAPK11, MAPKAPK3, MARCKS, MATK, MAX, MBP, MCL1, MCUR1, MEF2C, MEPCE, METTL9, MFSD1, MFSD11, MGAT1, MGAT4A, MGST1, MID1IP1, MIDN, MKRN1, MLH3, MMD, MNDA, MOB1A, MPEG1, MPIG6B, MPP1, MRPL23, MS4A1, MS4A6A, MS4A7, MSRB1, MT-ATP6, MT-CO1, MT-CO2, MT-CO3, MT-ND4L, MT2A, MTPN, MTURN, MX2, MXD1, MYADM, MYD88, MYL6, MYL9, MYLK, MYOM2, MZB1, MZT2A, NAAA, NAGK, NAMPT, NAP1L1, NAPRT, NBPF10, NCF1, NCF2, NCOA4, NCR3, NDUFA13, NDUFA6, NDUFAF3, NDUFB1, NDUFB2, NDUFS6, NENF, NEXN, NFKBIA, NFKBID, NFKBIZ, NIBAN3, NICOL1, NINJ1, NMI, NOP10, NOP53, NOP9, NOSIP, NOTCH2, NPC2, NPM1, NR4A1, NR4A2, NRGN, NT5C3A, NUCB2, NUDT16, NUMB, NUP214, NUTF2, OAS1, OAZ1, OAZ2, OCIAD2, OGFRL1, OPTN, ORAI2, OST4, OSTF1, OTUD1, P2RX5, P4HB, PAIP2, PAK1, PARP1, PARP14, PARVB, PARVG, PBXIP1, PCBP1, PCSK7, PDCD10, PDIA3, PDLIM1, PDZK1IP1, PEBP1, PF4, PF4V1, PFDN5, PFN1, PGAM1, PGD, PGK1, PGLS, PGRMC1, PHACTR1, PICALM, PIK3AP1, PIK3IP1, PILRA, PIM1, PIM2, PIP4K2A, PKIG, PLA2G12A, PLAAT4, PLAC8, PLAUR, PLBD1, PLEK, PLEK2, PLEKHO1, PLPP5, PLSCR1, PMAIP1, PNOC, POLE4, POLR2G, POLR2L, POMP, POU2AF1, POU2F2, PPBP, PPIB, PPM1A, PPP1CA, PPP1R15B, PPP1R18, PPP2R5C, PPT1, PRAM1, PRCP, PRDX2, PRDX3, PRDX6, PRELID1, PRF1, PRKAR2B, PRKCH, PRR13, PRSS23, PSAP, PSIP1, PSMA4, PSMB10, PSMB3, PSMB9, PTCRA, PTGDR, PTGER4, PTGS1, PTP4A2, PTPN6, PTPN7, PTPRCAP, PTPRE, PTTG1IP, PXN, PYCARD, PYCR2, PYHIN1, QKI, R3HDM4, RAB10, RAB11A, RAB11FIP1, RAB1B, RAB29, RAB31, RAB32, RAB4A, RAB5IF, RABGAP1L, RAC1, RACK1, RALGPS2, RALY, RAP1B, RASGEF1B, RASGRP3, RASSF1, RASSF5, RBM39, RBP7, RBX1, RCAN3, RDH11, RGS1, RGS10, RGS2, RHOA, RHOB, RHOG, RHOH, RILPL2, RIN3, RIOK3, RIPK2, RNASE6, RNASET2, RNF11, RNF13, RNF130, RNF149, RNF181, RNF213, RNH1, RORA, RPA1, RPL10, RPL10A, RPL11, RPL12, RPL13, RPL13A, RPL14, RPL15, RPL17, RPL18, RPL18A, RPL19, RPL21, RPL22, RPL23A, RPL24, RPL27, RPL27A, RPL3, RPL30, RPL31, RPL32, RPL34, RPL35, RPL35A, RPL36, RPL36A, RPL37, RPL37A, RPL38, RPL4, RPL41, RPL5, RPL6, RPL7, RPL7A, RPL9, RPLP0, RPLP2, RPS10, RPS11, RPS12, RPS14, RPS15A, RPS16, RPS18, RPS19, RPS2, RPS20, RPS21, RPS23, RPS25, RPS26, RPS27, RPS27A, RPS28, RPS29, RPS3, RPS3A, RPS4X, RPS5, RPS6, RPS6KA1, RPS7, RPS8, RPSA, RPSA2, RSU1, RTN3, RTN4, RUFY1, RUNX3, RXRA, S100A10, S100A11, S100A12, S100A4, S100A6, S100A8, S100A9, S1PR5, SAMHD1, SAMSN1, SARAF, SASH3, SAT1, SAT2, SBDS, SCIMP, SCN1B, SCO2, SCPEP1, SDCBP, SDF4, SEC11A, SEC11C, SEC14L1, SECISBP2, SEL1L3, SEPTIN1, SEPTIN5, SEPTIN6, SERF2, SERP1, SERPINA1, SERPINA11, SERPINB1, SERPINB11, SERTAD1, SFT2D1, SGK1, SH2D1A, SH2D1B, SH2D2A, SH3BGRL, SH3BGRL2, SH3BGRL3, SH3BP2, SIAH2, SIK1, SIPA1, SIRT2, SKAP1, SKAP2, SKIL, SLC11A1, SLC16A3, SLC31A2, SLC38A1, SLC40A1, SLC43A2, SLC7A7, SMARCB1, SMCO4, SMIM14, SMOX, SNCA, SNN, SNRPD2, SNX10, SNX2, SNX21, SNX3, SNX31, SNX32, SOD1, SOD2, SPARC, SPG21, SPI1, SPIB, SPN, SPNS1, SPOCK2, SPON2, SRGN, SRSF7, STAT2, STK17A, STMP1, STOM, STX10, STX11, STX7, STXBP2, SULT1A1, SUN2, SUPT4H1, SVIP, SWAP70, SYNE2, SYNGR2, SYPL1, SYTL3, TADA3, TALDO1, TAPBP, TAX1BP3, TBC1D10C, TBCC, TBX21, TBXAS1, TC2N, TCF25, TCF4, TCF7, TCIRG1, TCL1A, TENT5C, TFRC, TGFB1, TGFBI, THEMIS2, TIMM8B, TIMP1, TIMP2, TKT, TLE5, TLK1, TMBIM1, TMED9, TMEM156, TMEM167A, TMEM205, TMEM219, TMEM40, TMEM91, TMIGD2, TNFAIP2, TNFAIP3, TNFAIP8, TNFRSF13B, TNFRSF18, TNFRSF1A, TNFRSF1B, TNFSF10, TNFSF13B, TNNC2, TOB1, TOMM7, TPD52, TPI1, TPM1, TPM4, TPP1, TPST2, TRAF3IP3, TRAPPC11, TRAT1, TREM1, TREML1, TREX1, TRIB1, TSC22D1, TSEN54, TSPO, TSTD1, TTC38, TTC39C, TUBA1B, TUBA1C, TUBB1, TUBB4B, TXK, TYMP, TYROBP, UBA7, UBAC2, UBB, UBE2D1, UBE2E3, UBE2F, UBE2R2, UBXN11, UCP2, UNC93B1, USF2, UXS1, VAMP2, VAMP5, VAMP8, VASP, VCAN, VCL, VDAC3, VIM, VMP1, VPREB3, VPS29, VPS37B, VSIR, WARS1, WBP2, WDR11, WDR74, WDR83OS, WIPF1, WSB1, XBP1, XCL1, XCL2, YBX3, YPEL3, YWHAE, ZAP70, ZCCHC7, ZEB2, ZFAND5, ZFAND6, ZFP36, ZFP36L1, ZFP36L2, ZNF331, ZNF385A, ZYX
Column: 41598_2025_93872_MOESM4_ESM.xlsx-1409_DEGs-Unnamed_0

Genes (1156): AAK1, ABHD17A, ABI3, ACAP1, ACP5, ACRBP, ACTB, ACTG1, ACTN1, ACTN4, ACTR2, ADA2, ADAM17, ADAM28, ADAM8, ADD3, ADGRG1, ADI1, ADIPOR1, ADISSP, ADK, AGTRAP, AHNAK, AIF1, AKAP19, AKIRIN2, AKNA, ALDH2, ALDOA, ALOX5AP, AMD1, ANAPC5, ANKRD12, ANKRD28, ANXA1, ANXA2, ANXA5, ANXA6, AOAH, AP1S2, AP2M1, AP2S1, APLP2, APMAP, APOBEC3A, APOBEC3C, APOBEC3G, APP, ARF1, ARF3, ARF6, ARHGAP15, ARHGAP24, ARHGAP9, ARHGEF1, ARID5B, ARL4A, ARL4C, ARL6IP5, ARPC1B, ARPC2, ARPC3, ARPC4, ARPC5, ARPC5L, ARRB2, ASAH1, ASGR1, ATF3, ATG3, ATM, ATOX1, ATP1B3, ATP2B1, ATP5F1E, ATP5MC2, ATP5ME, ATP5MF, ATP5MJ, ATP6AP2, ATP6V0B, ATP6V0D1, ATP6V0E1, ATP6V1B2, ATP6V1F, BANK1, BBLN, BCL11A, BCL11B, BCL2A1, BEX3, BHLHE40, BID, BIN1, BIN2, BIRC3, BLK, BLNK, BLOC1S1, BLVRA, BLVRB, BNIP2, BNIP3L, BRI3, BSG, BST2, BTG1, BTK, BTN3A2, BZW1, C12orf57, C12orf75, C19orf33, C19orf38, C1orf162, C1orf21, C1orf56, C5AR1, C9orf72, CA2, CALHM6, CALM1, CALM2, CALM3, CALR, CAMK4, CAMTA1, CAP1, CAPG, CAPN1, CAPNS1, CAPZA2, CAPZB, CARD16, CARD19, CASP1, CAVIN2, CCL3, CCL4, CCL5, CCND3, CCNL1, CCPG1, CCR7, CD14, CD151, CD160, CD164, CD19, CD2, CD22, CD247, CD27, CD300A, CD300E, CD302, CD33, CD36, CD37, CD3D, CD3E, CD3G, CD4, CD40, CD44, CD47, CD52, CD53, CD55, CD6, CD63, CD68, CD69, CD7, CD74, CD79A, CD79B, CD82, CD83, CD86, CD8A, CD8B, CD9, CD99, CDA, CDC25B, CDC42, CDC42EP3, CDC42SE1, CDC42SE2, CDCA7L, CDK2AP2, CDKN1A, CDKN2D, CEBPB, CEBPD, CFD, CFL1, CFLAR, CFP, CHCHD10, CHMP1B, CHMP4B, CHP1, CHST12, CHST2, CIAO2A, CIMAP1B, CISD3, CITED2, CKLF, CLDN5, CLEC12A, CLEC1B, CLEC2D, CLEC4A, CLEC4E, CLEC7A, CLIC1, CLIC3, CLTA, CLU, CMC1, CMIP, CMPK1, CMTM5, CMTM6, CNIH4, CNN2, CNPY3, COMT, CORO1C, COTL1, COX5B, COX6B1, COX7B, COX8A, CPNE5, CPPED1, CPVL, CREG1, CRIP1, CRTAP, CSF1R, CSF3R, CST3, CST7, CSTA, CSTB, CTNNB1, CTSA, CTSB, CTSC, CTSD, CTSH, CTSS, CTSW, CTSZ, CTTN, CXCL8, CXCR4, CXXC5, CYB561A3, CYB5R3, CYBA, CYBB, CYRIB, DAB2, DAP, DAPP1, DAZAP2, DBI, DBNL, DDAH2, DDIT4, DDX24, DDX5, DDX6, DENND10, DENND2D, DGKZ, DHRS7, DMTN, DNAJB1, DNAJB6, DOCK2, DOK2, DPYSL2, DRAM2, DSTN, DUSP1, DUSP2, DUSP22, DUSP6, DYNLL1, EAF2, EEF1A1, EEF1B2, EEF2, EFHD2, EIF1B, EIF2AK1, EIF3E, EIF3G, EIF4A2, EIF4B, EIF4E, EIF4EBP1, EIF4G2, ELOB, EMC3, EMP3, ENKUR, ENY2, EPSTI1, ESAM, ETFA, ETS1, EVI2A, EVI2B, EVL, EZR, F13A1, FAM110A, FAM120A, FAM3C, FBXL5, FCAR, FCER1G, FCER2, FCGR2A, FCGR3A, FCGRT, FCMR, FCN1, FCRL6, FCRLA, FERMT3, FGFBP2, FGL2, FGR, FHL1, FKBP11, FKBP1A, FKBP8, FLNA, FLT3LG, FOS, FOSB, FOSL2, FOXP1, FPR1, FTH1, FTL, FYN, G0S2, G6PD, GABARAP, GABARAPL1, GABARAPL2, GADD45A, GAPDH, GAS2L1, GCA, GCC2, GIMAP5, GIMAP7, GLIPR1, GLIPR2, GLRX, GLUL, GMFG, GMPR, GNAI2, GNAQ, GNAS, GNB1, GNG11, GNG2, GNG5, GNG7, GNLY, GNPTAB, GNS, GP9, GPBAR1, GPCPD1, GPR183, GPR65, GPX1, GPX4, GRAP2, GRINA, GRK2, GRN, GSN, GSTO1, GSTP1, GUCY1B1, GYPC, GZMA, GZMB, GZMH, GZMM, H1-2, H2AC18, H2AC6, H2AJ, H2BC11, H2BC12, H2BC21, H3-3A, H3-3B, H4C3, HACD4, HBA1, HBA2, HBB, HCK, HCST, HDDC2, HDGF, HERPUD1, HEXB, HIF1A, HINT1, HLA-A, HLA-B, HLA-C, HLA-DMA, HLA-DMB, HLA-DOB, HLA-DPA1, HLA-DPB1, HLA-DQA1, HLA-DQB1, HLA-DRA, HLA-DRB1, HLA-DRB5, HLA-E, HMG20B, HMGB1, HMGN1, HMGN3, HMOX1, HNMT, HNRNPA1, HOPX, HSBP1, HSD17B11, HSH2D, HSP90AB1, HSPA5, HSPA8, HVCN1, ICAM2, ID1, ID2, IDI1, IER2, IER3, IER5, IFI27L2, IFI30, IFI35, IFI44, IFI6, IFITM1, IFITM2, IFITM3, IFNGR1, IFNGR2, IFT57, IGFBP7, IGLL5, IGSF6, IL1B, IL2RB, IL2RG, IL32, IL4R, IL7R, ILK, INSIG1, IQGAP1, IRAK3, IRF1, IRF7, IRF8, IRS2, ISCA1, ISG15, ISG20, ITGA2B, ITGAL, ITGAM, ITGB1, ITGB2, ITGB7, ITM2A, ITM2B, ITM2C, JAK1, JAML, JCHAIN, JMJD1C, JUN, JUNB, JUND, KCTD12, KIF2A, KLF10, KLF4, KLF6, KLRB1, KLRC1, KLRD1, KLRF1, LACTB, LAIR1, LAIR2, LAMP2, LAMTOR1, LAMTOR2, LAMTOR4, LAMTOR5, LAP3, LAPTM4A, LAPTM5, LAT, LAT2, LBH, LCK, LCN2, LCP1, LDHB, LDLRAP1, LEF1, LEPROT, LEPROTL1, LGALS1, LGALS2, LGALS3, LGALS9, LILRA2, LILRA5, LILRB2, LIMS1, LIPA, LITAF, LMNA, LPCAT1, LRRC25, LRRFIP1, LSM6, LSP1, LST1, LTA4H, LTB, LY6E, LY86, LY96, LYAR, LYL1, LYN, LYPLAL1, LYST, LYZ, MACROH2A1, MAFB, MAFF, MAL, MAP2K3, MAP3K1, MAP3K2, MAP3K7CL, MAP3K8, MAPK1, MAPKAPK3, MARCKS, MATK, MAX, MBP, MCL1, MCUR1, MEF2C, MEPCE, METTL9, MFSD1, MGAT1, MGAT4A, MGST1, MID1IP1, MIDN, MKRN1, MLH3, MMD, MNDA, MOB1A, MPEG1, MPIG6B, MPP1, MRPL23, MS4A1, MS4A6A, MS4A7, MSN, MSRB1, MT-ATP6, MT-CO1, MT-CO2, MT-CO3, MT-ND4L, MT2A, MTPN, MTURN, MX2, MXD1, MYADM, MYD88, MYH9, MYL12A, MYL6, MYL9, MYLK, MYO1F, MYOM2, MZB1, MZT2A, NAA38, NAAA, NAGK, NAMPT, NAP1L1, NAPRT, NBPF10, NCF1, NCF2, NCOA4, NCR3, NDUFA13, NDUFA6, NDUFAF3, NDUFB1, NDUFB2, NDUFB7, NDUFS6, NENF, NEXN, NFKBIA, NFKBID, NFKBIZ, NHERF1, NIBAN3, NICOL1, NINJ1, NKG7, NMI, NOP10, NOP53, NOSIP, NOTCH2, NPC2, NPM1, NR4A1, NR4A2, NRGN, NT5C3A, NUCB2, NUDT16, NUMB, NUP214, NUTF2, OAS1, OAZ1, OAZ2, OCIAD2, ODC1, OGFRL1, OPTN, ORAI2, OST4, OSTF1, OTUD1, P2RX5, P4HB, PAIP2, PAK1, PARK7, PARP1, PARP14, PARVB, PARVG, PAXX, PBXIP1, PCBP1, PCSK7, PDCD10, PDIA3, PDLIM1, PDZK1IP1, PEBP1, PF4, PF4V1, PFDN5, PFN1, PGAM1, PGD, PGK1, PGLS, PGRMC1, PHACTR1, PICALM, PIK3AP1, PIK3IP1, PILRA, PIM1, PIM2, PIP4K2A, PKIG, PKM, PLA2G12A, PLAAT4, PLAC8, PLAUR, PLBD1, PLEK, PLEKHO1, PLPP5, PLSCR1, PMAIP1, PNISR, PNOC, POLE4, POLR2G, POLR2L, POMP, POU2AF1, POU2F2, PPBP, PPDPF, PPIB, PPM1A, PPP1CA, PPP1R15B, PPP1R18, PPP2R5C, PPT1, PRAM1, PRCP, PRDX2, PRDX3, PRDX6, PRELID1, PRF1, PRKAR1A, PRKAR2B, PRKCH, PRMT2, PRR13, PRSS23, PSAP, PSIP1, PSMA4, PSMB10, PSMB3, PSMB9, PTCRA, PTGDR, PTGER4, PTGS1, PTP4A2, PTPN18, PTPN4, PTPN6, PTPN7, PTPRCAP, PTPRE, PTTG1IP, PXN, PYCARD, PYCR2, PYHIN1, QKI, R3HDM4, RAB10, RAB11A, RAB11FIP1, RAB1B, RAB29, RAB31, RAB32, RAB4A, RAB5IF, RAB8A, RABGAP1L, RAC1, RAC2, RACK1, RALGPS2, RALY, RAP1B, RAP2B, RASGEF1B, RASGRP2, RASGRP3, RASSF1, RASSF5, RBBP6, RBM39, RBP7, RBX1, RCAN3, RDH11, RGS1, RGS10, RGS18, RGS2, RHEB, RHOA, RHOB, RHOC, RHOG, RHOH, RILPL2, RIN3, RIOK3, RIPK2, RNASE6, RNASET2, RNF11, RNF125, RNF13, RNF130, RNF149, RNF181, RNF213, RNH1, RORA, RPA1, RPL10, RPL10A, RPL11, RPL12, RPL13, RPL13A, RPL14, RPL15, RPL17, RPL18, RPL18A, RPL19, RPL21, RPL22, RPL23A, RPL24, RPL27, RPL27A, RPL3, RPL30, RPL31, RPL32, RPL34, RPL35, RPL35A, RPL36, RPL36A, RPL37, RPL37A, RPL38, RPL4, RPL41, RPL5, RPL6, RPL7, RPL7A, RPL8, RPL9, RPLP0, RPLP2, RPS10, RPS11, RPS12, RPS14, RPS15A, RPS16, RPS18, RPS19, RPS2, RPS20, RPS21, RPS23, RPS25, RPS26, RPS27, RPS27A, RPS28, RPS29, RPS3, RPS3A, RPS4X, RPS5, RPS6, RPS6KA1, RPS7, RPS8, RPSA, RPSA2, RSRP1, RSU1, RTN3, RTN4, RUFY1, RUNX3, RXRA, S100A10, S100A11, S100A12, S100A4, S100A6, S100A8, S100A9, S1PR5, SAMD3, SAMHD1, SAMSN1, SARAF, SASH3, SAT1, SAT2, SBDS, SCIMP, SCN1B, SCO2, SCPEP1, SDCBP, SDF4, SEC11A, SEC11C, SEC14L1, SECISBP2, SEL1L3, SELENOT, SEPTIN1, SEPTIN5, SEPTIN6, SEPTIN7, SERF2, SERP1, SERPINA1, SERPINB1, SERPINB6, SERTAD1, SFT2D1, SGK1, SH2D1A, SH2D1B, SH2D2A, SH3BGRL, SH3BGRL2, SH3BGRL3, SH3BP2, SIAH2, SIK1, SIPA1, SIRT2, SKAP1, SKAP2, SKIL, SLC11A1, SLC16A3, SLC31A2, SLC38A1, SLC40A1, SLC43A2, SLC7A7, SMARCB1, SMCO4, SMIM14, SMOX, SNAP23, SNCA, SNN, SNRPD2, SNX10, SNX2, SNX3, SOD1, SOD2, SPARC, SPCS2, SPG21, SPI1, SPIB, SPINT2, SPN, SPNS1, SPOCK2, SPON2, SQSTM1, SRGN, SRSF2, SRSF7, STAT2, STK17A, STMP1, STOM, STX10, STX11, STX7, STXBP2, SULT1A1, SUN2, SUPT4H1, SVIP, SWAP70, SYNE2, SYNGR2, SYPL1, SYTL1, SYTL3, TADA3, TAGLN2, TALDO1, TAPBP, TAX1BP3, TBC1D10C, TBCC, TBX21, TBXAS1, TC2N, TCF25, TCF4, TCF7, TCIRG1, TCL1A, TENT5C, TGFB1, TGFBI, THEMIS2, TIMM8B, TIMP1, TIMP2, TKT, TLE5, TLK1, TLN1, TMBIM1, TMED9, TMEM156, TMEM167A, TMEM205, TMEM219, TMEM243, TMEM40, TMEM50A, TMEM91, TMIGD2, TMSB4X, TNFAIP2, TNFAIP3, TNFAIP8, TNFRSF13B, TNFRSF18, TNFRSF1A, TNFRSF1B, TNFSF10, TNFSF13B, TNNC2, TOB1, TOMM7, TPD52, TPI1, TPM1, TPM3, TPM4, TPP1, TPST2, TRAF3IP3, TRAPPC1, TRAT1, TREM1, TREML1, TREX1, TRIB1, TSC22D1, TSC22D4, TSEN54, TSPO, TSTD1, TTC38, TTC39C, TUBA1B, TUBA1C, TUBA4A, TUBB1, TUBB4B, TXK, TYMP, TYROBP, UBA7, UBAC2, UBB, UBE2D1, UBE2E3, UBE2F, UBE2J1, UBE2R2, UBXN11, UCP2, UNC93B1, UQCRH, USF2, UXS1, VAMP2, VAMP5, VAMP8, VAPA, VASP, VCAN, VCL, VDAC3, VIM, VMP1, VPREB3, VPS29, VPS37B, VSIR, WARS1, WBP2, WDR1, WDR74, WDR83OS, WIPF1, WSB1, XBP1, XCL1, XCL2, YBX3, YPEL3, YPEL5, YWHAE, YWHAH, YWHAQ, YWHAZ, ZAP70, ZCCHC7, ZEB2, ZFAND5, ZFAND6, ZFP36, ZFP36L1, ZFP36L2, ZNF331, ZNF385A, ZYX
Column: 41598_2025_93872_MOESM4_ESM.xlsx-1409_DEGs-gene

Paper: PMC11914642 (part 1 of 4)
